Paper: PMC4696807
Source: Rummagene, which extracts columns of genes from supplementary tables. Genes are given as human symbols even where the study used another organism, and not in the table's order.

Column: pone.0145968.s001.docx-0-Gene
Caption: abundance of endogenous GAPDH in the same sample. The primer sequences are given in **S1 Table**  Primer sequences of all genes.(DOCX)  Click here for additional data file
Genes (5): GAPDH, IGFBP1, NR5A1, NR5A2, PRL
